Paper: PMC13664519
Source: Rummagene, which extracts columns of genes from supplementary tables. Genes are given as human symbols even where the study used another organism, and not in the table's order.

Column: v1.xml-Table_1-PrimaryAntibody
Genes (8): GLS GAPDH TMEM119 NCAM1 ATP1A3 PDCD6IP FOLH1 GFAP
